Paper: PMC9626341
Gene lists read by software from the paper's tables and supplementary files (Rummagene). Names were converted to human gene symbols, whatever the organism studied; row order is not kept.

Column: TCA-13-3084-s002.docx-0-Classic_partner_genes
Caption: reported to date are at least 94, 39, and 61, respectively (Supporting Information Table **S1**)  Table S1 List of known partner genes  Click here for additional data file
Genes (33): AFAP1, AGBL4, ARHGEF2, BCAN, BCR, BTBD1, CD74, CHTOP, CTRC, EPS15, ETV6, IRF2BP2, KHDRBS1, LMNA, MPRIP, MYO5A, NFASC, PAN3, PLEKHA6, PPL, QKI, SCYL3, SFPQ, SQSTM1, TFG, TP53, TPM3, TPM4, TPR, TRAF2, TRIM24, TRIM63, VCL

Column: TCA-13-3084-s002.docx-0-Rare_partner_genes
Caption: reported to date are at least 94, 39, and 61, respectively (Supporting Information Table **S1**)  Table S1 List of known partner genes  Click here for additional data file
Genes (147): ABHD2, ACO1, AGBL1, AGFG1, AKAP13, AMMECR1, AMOTL2, ARGLU1, ARHGEF11, ARHGEF25, ATP1B1, ATP8B2, BGLAP, CABLES1, CACNA1E, CACYBP, CCDC88C, CD5, CDC42BPA, CDK12, CEL, CGN, CHST11, COL8A1, COX5A, CPSF7, CTDSP2, CUL4A, DAB2IP, DCST1, DCTN1, DENND1A, DLG1, DUSP10, DYNC2H1, EFL1, EFNA3, EGFR, EML4, EPHB2, ERC1, FAM117B, FANK1, FAT1, GATAD2B, GKAP1, GNAQ, GON4L, GP2, GRIPAP1, HERC1, HMBOX1, HOMER1, HOOK3, IGSF8, IQGAP1, KANK1, KCTD16, KHDRBS1, KIF21B, KIRREL1, LAP3, LIPI, LOXL2, LRRC28, LRRC71, LRRK1, LYN, MCTP2, MDM4, MEF2A, MEX3A, MORF4L1, MRPL24, MTA1, MTMR2, MYH9, NAB2, NACC2, NAV1, NBEA, NECTIN4, NLGN1, NOD1, NOS1AP, NRG1, PAIP1, PCSK5, PDE4DIP, PDE8A, PEAK1, PEAR1, PHF20, PIP5K1A, PKM, PLEKHA6, PML, PPFIA2, PPP6R3, PRDX1, PRKAR1A, PRRX1, PTEN, PTPRC, RAB25, RABGAP1L, RAD52, RALGPS2, RASEF, RBPMS, RCSD1, RNF213, RORA, RPL7A, RUNX1, SCAPER, SCP2, SEL1L, SEMA4B, SH3GL3, SLC28A3, SLC8B1, SLMAP, SMG5, SPECC1L, SPTA1, SPTAN1, SPTBN1, SSBP2, STK3, STRN, STRN3, TFG, THADA, THSD4, TNRC6A, TP63, TPM1, TRIM33, TRIP13, UBAP2L, UFD1, VPS18, ZBTB1, ZBTB10, ZBTB7B, ZSCAN2
